Gene lists read by software from the paper's tables and supplementary files (Rummagene). Names were converted to human gene symbols, whatever the organism studied; row order is not kept.

Genes (12): ACSL1 ACSL4 ANAPC11 APC2 CDC20 CDH1 CPT1A CPT1B CPT1C CPT2 GAPDH VDAC1
Column: 12964_2024_1657_MOESM1_ESM.docx-0-Supplementary_Table_S1_Antibodies_used_in_this_study

Paper: PMC11112774
